Paper: PMC5716255
Gene lists read by software from the paper's tables and supplementary files (Rummagene). Names were converted to human gene symbols, whatever the organism studied; row order is not kept.

Column: 13567_2017_Article_493.nxml--Microbiota_INDUCED_caecal_proteins
Caption: In experiment 1 (conventional and tetraflora colonised chickens), we identified 630**2**  List of 25 of the most induced or suppressed proteins in the chicken caecum following colonisation with microbiota of different composition in comparison to protein abundance in the caecum of germ-free chickens (only the significant fold changes to the expression in germ free chickens are shown)Conv14PCNAGSTK1IVDCOL6A3UCHL1COL6A2BAG2BASP1COL6A1MYH10ACTA1SYNMPYGBPLEKHC1POSTNSARNPYWHAQEIF4A2VAT1MYH11TPPP3TLN1DPYSL2COL5A1ATP1A1
Genes (21): PLS1, PRSS2, ASS1, SULT1C3, HDGF, PAPSS2, PON2, CDH17, TST, PSAP, HSD17B4, PACSIN1, CALB1, TXNL1, SYNJ2BP, CNN3, CLIC5, TXN, RPL14, GRPEL1, MPP1

Column: 13567_2017_Article_493.nxml--Unnamed_10
Genes (25): GSTK1, FERMT2, BASP1, UCHL1, BAG2, SARNP, MYH11, YWHAQ, COL6A2, POSTN, TLN1, SYNM, DPYSL2, PYGB, VAT1, ATP1A1, ACTA1, COL6A3, PCNA, MYH10, IVD, COL5A1, EIF4A2, TPPP3, COL6A1

Column: 13567_2017_493_MOESM2_ESM.xls-Additional_file_2-Unnamed_1
Caption: In experiment 1 (conventional and tetraflora colonised chickens), we identified 630**2**  Additional file 2. Differentially expressed proteins in at least one experimental group inoculated with live bacteria compared to expression in germ-free chickens. There were 149 proteins differentially expressed in the caecum of germ-free and colonised chickens. Fifty the most induced or suppressed proteins are presented in Table 2 and all 149 differentially expressed proteins are listed
Genes (143): EIF4A2, ILK, HDGF, SULT1E1, COL6A1, MYH10, NIPSNAP3A, PHPT1, APOA4, PYGB, LDHA, RNASET2, CALML4, NUP50, BASP1, RPL7A, ENPP6, TPPP3, MBNL1, TXN, FHL2, RBFOX2, UCHL1, CD2AP, ATP6V1E1, RPL7, DDX3X, YWHAQ, ACTA1, B2M, CYB5R2, COL6A3, ACADSB, DPYSL2, RBPMS, CSTF2, CORO1C, CNN3, CTNNB1, RPL13, HSD17B4, MSRB3, ACTR3, LTA4H, VAT1, CA2, ACTA2, COX5A, BSG, CBS, MPP1, DYNC1I2, TXNDC5, CLIC5, TPI1, CLINT1, TPPP, GC, CSTB, PCNP, PAPSS2, PTGR1, ANXA13, PLS1, GSTK1, TXNL1, FERMT2, SSB, ACO1, WDR1, OCIAD1, WASL, PON2, AHSA1, RPL4, ANXA6, LIMS2, PARVA, GLG1, IGFBP7, ETFA, TTR, CALB1, YWHAB, PGM5, LIMA1, PSAP, TLN1, TST, CSRP2, SARNP, PALMD, STRAP, SNRPD3, ASS1, ATP1A1, PRSS2, CPSF6, POSTN, YWHAH, MAPRE1, SYNM, DNAJA2, BAG2, PACSIN1, GRPEL1, VDAC2, GPI, PCNA, SQOR, MYH11, ZNF830, LMCD1, CLTC, RTCA, RAP1B, AKR1A1, NQO1, COL6A2, CDH17, CASP1, NCBP2, PYCR2, TNC, COL5A1, CTSZ, SPARC, NUP153, UGDH, COL12A1, CFH, RPL14, VAPA, HP1BP3, IVD, PLS3, MYLK, PKP2, RBMX, HADHB, RPS23, SULT1C3, DDX5

Column: 13567_2017_493_MOESM1_ESM.xls-Additional_file_1-Additional_file_1_List_of_primers_used_in_quantitative_RT_PCR_in_this_study
Caption: cDNA was diluted **1**  Additional file 1. List of primers used in quantitative RT PCR in the study
Genes (35): COL6A2, SULT1C3, CBS, TST, COL6A1, CALB1, SULT1E1, ILK, MYLK, IL22, SQOR, BASP1, RAP1B, PAPSS2, GRPEL1, IL17A, MPP1, TXNDC5, MSRB3, CLIC5, COL6A3, HMBS, GPI, ACO1, HDGF, TXN, TXNL1, GSTK1, CASP1, PARVA, ASS1, TNC, ADA, MYH11, TLN1
